Gene lists read by software from the paper's tables and supplementary files (Rummagene). Names were converted to human gene symbols, whatever the organism studied; row order is not kept.

Genes (12): KRT6B KRT15 KRT5 KRT4 KRT16 KRT6A KRT10 KRT7 KRT9 KRT14 KRT1 KRT3
Column: 13023_2021_Article_1937.nxml--Pts_No
Caption: The previous clinical assessments and final diagnosis for each patient are shown in Table **2**  Genetic results for patients with short statureRUNX2NOTCH2SLC6A8RPS6KA3IGFALSTNNT3NPHP3ARID1BNPR2KMT5BCC2D1ASMC3MEIS2PCNTMED13L

Genes (15): ARID1B KMT5B NPR2 TNNT3 NPHP3 IGFALS PCNT CC2D1A RPS6KA3 RUNX2 SLC6A8 MED13L NOTCH2 MEIS2 SMC3
Column: 13023_2021_Article_1937.nxml--Gene

Paper: PMC8254301
